Paper: PMC9045663 (part 2 of 2)
Source: Rummagene, which extracts columns of genes from supplementary tables. Genes are given as human symbols even where the study used another organism, and not in the table's order.

Column: pone.0267291.s009.xlsx-Table_S4-Gene_ID
Caption: miRNAs, we performed miRNA target prediction analysis using TargetScan and subjected the obtained targets (**S5 Table**)  The predicted targets of myomiRs obtained using TargetScan.(XLSX)  Click here for additional data file
Genes (1483): SOCS2, ARHGAP31, EFNA4, KIRREL1, ELAVL1, SPRY4, ITGB1BP1, PNP, NSD3, SLC35B4, ZBTB8A, NKD1, CALM2, LCOR, NMT1, PEX5L, NUS1, NAALADL1, LEF1, FSCN1, PALS1, RFX3, SLC30A5, UNK, MYO9B, GPR158, ASB15, UBE4A, UNC50, MLXIP, ZMAT3, BICC1, CTNND2, HNF4A, PPP6R3, BMPR1B, RSBN1, VAT1, CPLX2, MCL1, USH1G, MAP3K1, SEC63, MFSD6, YWHAZ, ANKRD28, ZBTB21, SLC35F1, MYO9A, TNPO1, HMGXB3, SLC16A3, DNAJC5, MBTD1, MAML1, RAP2C, BET1, FOSL2, ANXA2, RAVER1, SLC24A4, ANP32B, IGF1, EHMT2, RO60, PITPNM2, VEZF1, BRI3BP, KPNA6, RABGAP1L, RBM26, PTMA, MTCL2, ENC1, WDR12, GID8, TENT5A, GCH1, ABCC1, HOXB5, TGIF2, TAGLN2, RELCH, CCDC149, ADAR, CDON, AP1S1, C2orf69, HMGN3, DELE1, EPOP, AGRP, ATG3, NELFA, SMARCB1, DMPK, ENTPD7, PDCD4, NEXMIF, TECPR2, ZHX1, ZMYND8, FBXO22, ECM2, ZMYND11, C6orf120, KLHL5, PEX26, CAPRIN1, PLEKHO2, UNC13A, PAX3, PEAK1, PYGO2, SFRP1, PITPNB, KAT7, GNPNAT1, DIAPH2, FAM193B, UBE2K, PGAM1, SLC67A2, POLH, ESYT2, TMCC1, LPGAT1, CCNC, PDE8B, POTEG, TBC1D15, HSPD1, DGKH, SUZ12, STK39, SF3B4, DOT1L, ERMP1, NLGN2, ZFP36L1, HAND2, SFPQ, RASA1, ORAI2, SEMA6D, VKORC1, MARCKS, ZNF354A, ASH1L, CD164, ELMO1, OSBP, DDX3Y, PEA15, SGIP1, ARHGDIA, TOB2, MTX1, EAF1, LGALS8, MAN1A2, ABI2, EIF4E3, GUCY1A2, ZBTB7A, WIPI2, NANP, KLF7, SYNCRIP, C2orf68, TGFB2, XXYLT1, NELL2, SLC10A7, CTBP2, ZNF146, CPSF7, CXCL11, QKI, NXT2, SLC6A6, TERF2, SLC26A2, CAPN5, RFX6, AKAP11, ZC3H7B, SGMS2, ZNF236, PIKFYVE, RACK1, GPM6A, POGK, MAL2, ELF3, C11orf58, UCK2, FRS2, MSANTD2, UBFD1, CDK6, E2F5, SLC71A1, ZHX3, KANK4, MIMS2, KAT6B, GPRIN3, ZBTB35, YWHAQ, THAP12, HECW2, CCNDBP1, HSPB3, MGAT5, TENM1, MYLK, SPATS2L, UBE2QL1, EMP2, TGIF1, FOXC1, BACH2, CHST11, MAP7, ZNF281, ANKRD34B, SLC50A1, INSR, HYCC1, ZBTB6, RAB5C, SYAP1, ELF2, ARK2C, USP38, ARFIP2, MED12L, MIER1, SYT2, VKORC1L1, CA8, NCKAP5L, ACAP2, NFAT5, PAK3, TTC7B, FHIP2A, PIGF, TRPS1, GLCE, ITPRIPL2, STIMATE, GLRA3, PTAR1, KLHL42, PIP4K2B, TACR1, ZNF354B, SNAP25, FAM13A, SEC22C, CXCR4, CLOCK, BICD1, HOXC11, STARD7, CTTNBP2NL, CBL, UBQLN1, C9orf152, TMEM135, RAB11FIP1, GJA1, STAG2, DBNL, KRAS, HIVEP2, PTGR3, EPB41L2, WNT3, FUBP3, EXD2, EPHB4, GDI1, RNF38, SLC30A7, NHSL3, KCTD16, TRIM44, PTBP1, SFT2D3, FGF1, PAPOLG, ACTB, UBE2Q1, PXYLP1, KIF21A, HIVEP3, RIT2, SRSF1, MON2, IL6ST, WDTC1, BCL7A, PPP2R2D, SNX2, CREBL2, EBPL, UST, CDK4, PLXNA4, AVL9, SGK1, CMTM6, MYEF2, RAB5A, SMYD4, RHOA, TNIK, RBM27, CCNT1, RSBN1L, XPO6, SERP1, UBE2H, ACTR1A, PRDM16, ESYT1, GBA1, KCTD20, LONRF3, PHKG2, FBXL2, MACO1, MLLT3, DSE, PSD3, NRG3, TPM3, VEGFC, VPS45, BBOF1, RRAGC, MAML3, SLC44A2, FST, PLEKHA8, MICOS10, ZNF385A, RRP15, VIRMA, DAAM1, EDN1, LHX9, GRID2, GRM5, B3GNT2, SOX4, TBC1D5, RBMS1, ZNF362, CREM, HS3ST5, NAA40, SH3BGRL3, FAM168B, ALX1, SRSF3, NFIA, TOR2A, UBN2, TBL1X, ARHGAP39, ZBTB7B, LMBR1, NME2, AMOTL2, TWF1, MECOM, PRMT6, RCAN3, KLHDC10, CTSV, GABBR2, SGSM1, MTSS1, AQP1, RNF141, PTPN2, FTL, SLC35B3, SORBS3, ARPC3, TGFBR1, ATP2A2, GBX2, FAM168A, LANCL2, NAP1L5, ACER2, RGP1, SLC41A1, DHX15, ARPC1A, NR6A1, AFAP1, POC1B-GALNT4, AP1G1, NIPA1, FOXK2, PHAX, MTCL3, SELENOT, PROX1, DPM1, PRKACB, COL4A3, LRATD1, HOXB4, METTL23, LETM1, PRKCI, DESI1, PTPRT, PAN3, TLCD3A, COL25A1, CNN2, ATP6V1B2, ALDH5A1, STC2, CPA4, RTN4RL1, PDIK1L, DDX5, NR4A2, SRI, FUBP1, MYO1E, TNFRSF10B, ADAMTS5, SRP19, CAND1, PPP4R2, CNKSR2, PHF6, SMAP1, ZNF217, CDYL2, PPP4R3B, POU4F1, ZBTB4, ADCYAP1, USP6, BTAF1, BCL2L2, SLC6A20, G3BP2, POU6F2, SNX15, RRBP1, CELF1, WDR6, TEAD1, GIGYF1, SP2, AXL, HECW1, VTI1B, HOXD1, PFKFB3, TENT5C, RYBP, MAPKBP1, SLC25A36, FN1, ST8SIA3, XPO1, CELF6, CCDC30, IDH1, GDF11, CEP44, CHD3, MATR3, ZNF597, TPPP, ENPP5, MTMR4, PRKCE, HACE1, PRPF38A, SMARCD1, TMEM200B, ARHGEF3, SLC39A9, ARHGAP9, NUP160, GLS, PGD, MIER3, RARB, VEGFA, LRRC59, FAM117B, ARX, HIF1AN, LZTS3, WNK3, SOX9, MIPOL1, GNPTAB, PLAG1, FBXL19, PRKCB, GRM7, ZFP91, BTBD10, EIF4A1, CSRNP1, MOG, LRRC8A, NCBP1, NECAB1, WASL, MED8, NRP1, SAMD5, RIMS1, KCTD13, DLG4, MMD, FBXW11, TRAF3IP2, SCD, TXLNG, GABPB2, ZNF580, UBXN7, KCNJ12, RPAP2, BLTP3B, ARPP21, PTPRD, STXBP6, GXYLT1, PPP2R5A, NT5C2, GOSR1, FAM107B, LAMB3, STUM, PDE7A, TPK1, SRGAP3, TMEM158, KCTD15, GAK, AFTPH, ELFN1, TIGD6, ABCB7, B3GNT9, FBXO33, POTEI, LUZP1, MRC2, EEF2K, HNRNPK, MED1, RALGAPA1, TBX18, MARF1, GLRA2, PFAS, MSN, SETD6, ARHGAP21, RNF14, GAN, WBP1L, FOXG1, RIMOC1, ATXN1L, PHTF2, KCNJ15, SPTBN1, ARG2, MYOCD, ZNF395, GPR6, NWD2, MNT, SLC8A2, CAPN15, SVOP, HACD3, PLPPR4, PCDH1, MMP15, SEPHS2, SRPK2, PTPRK, SEC23B, NEDD4L, EMX2, SFXN5, SACK1A, ESRRG, SPRN, HNRNPU, MMGT1, NUCLEOLIN, ORC4, TSPAN18, FGFR1, PHC2, UBN1, CYLD, SHISA5, THBS1, SMARCC1, HIGD1A, GDAP1L1, STOM, TG, SLC39A1, CNTNAP1, NIPA2, IFIT2, PPP1R3B, ARHGAP24, MID2, NAB1, IPO8, CEP85L, ARF4, ANKRD52, TIMP3, CASK, GUF1, CAAP1, RAPGEF2, HCN1, CPEB1, YPEL2, PPP2R5E, KLHL2, CSTF2, HP1BP3, LRRC2, CD2AP, BSN, CASKIN2, HIPK3, SH3GL1, PCSK5, FZD4, PPIB, ASXL2, EIF1AD, ZBTB10, SPTSSA, E2F7, QTMAN, TK2, VAMP2, NOTCH3, SMAD2, USP33, RCE1, RNF138, PTPRG, MAP3K3, CLTA, GLYR1, GZF1, ANKRD44, POTEM, GIT1, ABHD2, VAMP4, EML3, ZDHHC14, PLCL2, LRCH1, BAG4, ANKRD46, SLC4A1, SLC25A19, NALF1, ETS1, COL8A1, SNRK, CDK13, ARL3, RNF44, ISY1-RAB43, PGR, DUSP1, ZNF800, GNE, SRXN1, SLC30A3, ARIH1, NCK2, EEF1A1, TRIP11, ZFHX3, TPD52, VAMP3, ZNF280C, ZNF639, ANKRD12, TCF7L2, SPTLC3, VAPA, ASH2L, KIF2A, BPNT1, TSPAN4, CLCN3, SKIC8, CNOT1, NET1, MTMR12, MEOX2, MAML2, SLC38A2, ZNF652, ATF2, SESN1, ADCY6, PCDH15, PPP2CA, DNAJC30, UNC119B, TBPL1, COL19A1, LDOC1, CNNM2, PKNOX1, TMEM87B, DNMT3A, ADPGK, JAZF1, TASOR, TFE3, PCSK6, GNB4, TSPAN9, MRFAP1, SF3B3, STK35, NAALADL2, PAX7, CUX2, ENPP6, ARF3, ELOVL6, MAP3K2, UNKL, TRAM2, PARVA, SF3B1, SLC23A2, SCN2B, RAB27B, RWDD2A, CRK, PRKAB1, RNF157, EYA3, CEP128, ZC3H7A, RAE1, MEIS2, MYO18A, NME1-NME2, AZIN1, FBN2, C1GALT1, PTPRZ1, SEMA5A, MOB1A, HS2ST1, BCL11B, ZNF26, SIX5, FOXD3, TRAPPC14, SIRT1, SIMC1, PICALM, ANKRD13C, ZNF148, NFATC3, STX6, OSBPL7, EEIG1, CUL4B, PCDH17, ATXN7L1, MRTFB, NRIP3, YES1, AGO2, NCAM2, SEC61B, SLC5A3, SNAI2, DDX17, SPRED1, AK2, BDNF, RSPO3, EPB41L1, H3-5, CCSAP, METTL27, TSPYL4, GOLPH3, HEYL, TAFA5, FAF2, USP32, MRAS, ASB1, G3BP1, TMEM121B, EML4, ASPH, SH3PXD2B, CACUL1, BRIX1, GPR173, SEC62, PTPN22, SESN3, UTRN, FGD4, VPS4B, BMAL2, KNOP1, ZNF827, LEPROTL1, DLGAP3, SPTLC2, AKAP12, RNF213, PARD6G, AP1AR, RRAGD, MAPK3, TTPAL, ARRB1, PIRT, TRIM55, ZNF24, KCND3, SLC45A4, STX5, HLF, KDM5C, CELSR3, FNBP1L, TGOLN2, AAK1, CLTC, ETF1, PPP1R9B, DCP1A, TCF23, CKAP4, DNAL1, PPFIA3, CPNE3, RUNX1T1, EPC1, SLC25A22, CBX8, TMEM120B, DSN1, WASF2, CETN3, WDR1, RNF145, SLC44A1, TMEM68, SLC30A1, UBA2, SV2A, RIMS4, DNAAF9, OSBPL8, RNF40, ARID2, FAM43B, SGTB, FOXP4, NR1H3, HDAC4, ADCY5, NINJ1, ARCN1, EFNB2, ZIC4, DSTYK, DYNC1LI2, CILK1, RNGTT, TOMM70, DGKE, SP3, HNRNPA1, PPM1H, BCL2L1, BNIP3L, SPTY2D1, ADAMTSL3, RBMXL1, SCN1A, GDNF, CSF1, RCAN2, THNSL1, ANP32E, NPAS3, LIN7C, SFXN2, CDK14, PANK3, CHD2, MAP4K3, PTPA, THRAP3, SH3BGRL, MET, TXLNA, STX12, MINAR1, IRS4, TTYH3, ATP6AP2, PAX6, TUBB1, ACAT2, FOXL2, PTPN1, SDC2, FANCD2, ZBTB16, EYA4, TRIM56, NGFR, TMEM72, ZNF322, KIAA0232, NOL4L, SLC25A39, SLC25A51, CDC42SE1, SRGAP2, LHFPL6, RAD54L2, MYRF, TMEM33, SLC31A1, G6PD, MPZL1, DICER1, ZNF436, TRIM27, ANKIB1, PEX2, SMARCA2, GABRB1, NAMPT, SUMO1, CCDC117, WT1, LHX5, MPPED1, TNRC6B, BCORL1, GMEB1, RETREG2, SEC61A1, BMF, YIPF4, YRDC, CCND2, KTN1, ANAPC1, ISL2, SLC7A8, ZFHX4, NADK, MPZ, ABCG4, PPM1L, MRPL44, RAB43, DDX3X, KDELR2, ISCA2, CA12, GPR137C, DONSON, ADAM12, CORO1C, TRAF3, CDC42, IGFBP4, WBP2, ABCA1, MXD1, SLC8A1, ATXN2, WNT4, SAFB2, AKAP9, CERT1, SOBP, NAGS, EIF4E, HELZ2, FNDC3A, SUPT16H, THRB, RAB11FIP4, RUNX1, VGLL4, IMPG1, MIGA1, PIP4P1, RICTOR, SLC30A9, SOX5, BAZ2A, ADARB2, IQGAP2, CERS2, GTF2B, BNC2, ARAP1, HOXA9, ID4, GRIA2, POLR3G, VASP, FAM91A1, DGKG, ROR1, FRAS1, AP4E1, RFLNB, VPS53, SAMD8, CLCN6, KMT2C, PURB, PDCD10, PAFAH1B1, MYH9, ZNF664, CHSY1, CNN3, ZBTB38, XPO4, FGF17, CFDP1, GAREM1, ELOF1, GDI2, MXD4, ZBTB14, SMIM14, OTX2, SMG1, MOB3C, MAGI2, TMSB4X, TFG, PDRG1, LIN28B, SP1, FOSB, DUSP7, CYRIA, NFYA, CSNK1G3, KLHL11, ORAI3, ATRX, FOXQ1, CGGBP1, NDRG3, SMG7, FLVCR1, SLC35A3, NSD1, VPS54, FNDC3B, PRELID3B, KCTD10, SMPD4, CAP1, ARPC5, TAOK3, TIMM17A, SULF1, IGF1R, SYN3, SLC33A1, CREB5, PDE1C, TFAP2D, KCNK7, RIC1, GABARAPL1, GLCCI1, FARP1, NKAPD1, KHSRP, ARL10, ZNF710, FAM199X, ANKRD23, SGPP1, DCAF12L1, OTUD5, KLHL15, TTC3, FLI1, ZZZ3, KAT6A, SRSF10, EPHA7, AP3D1, SFMBT2, SMIM2, RAB30, ZNF516, WDR59, SLC7A11, PTBP2, MAN1C1, OTUD7B, MAPK1, RNF150, FOXP2, PWWP2B, GALNT16, PFKFB2, ABCD2, FOXP1, CITED2, TCF7, SYT9, SRPK1, SLC37A3, SLC27A4, NFIB, CDCA8, BAMBI, DLG1, HAPLN1, CNNM4, RAP1B, PLEKHA1, TKT, SLC29A3, SLC35F5, COL1A1, ATP1B4, KLF13, PPP2CB, JDP2, MAB21L1, ASXL3, WTAP, KCNIP3, ADGRL1, JUND, LTBP1, DDX19B, SPOPL, WIPF2, NUP153, AP2M1, EEIG2, PLCG1, PWWP3B, NUDT21, RPL17-C18orf32, OSTF1, KMT2E, COIL, TRHDE, MMP14, SLC25A25, TEX30, CD47, OLFML2A, KCNJ2, GLIS2, PDE10A, PTPN4, NDFIP2, KIF3C, NDST1, CENPP, ZMAT2, RAP1A, MPP7, C1QL1, TMT1A, CDK9, DMXL1, GNAQ, PLEKHM1, ADRA2B, SNX30, FBXW7, CCDC144A, PFN2, PPFIA2, VAPB, C12orf43, PLEKHA3, HSP90B1, DNAJC13, CBX6, LIN7A, TNPO2, KLHL9, RNF111, SCOC, FOXN3, ZBTB20, JCAD, KLHL26, MAP4K2, ZC3H11A, LRRC57, RTN3, ZC2HC1C, FBXL20, MED14, TAOK1, RLN2, MCTP1, CRISPLD2, RBPJ, EGFR, PAWR, CCND1, ARHGAP12, CNKSR3, LETMD1, FURIN, ACVR2B, AIF1L, ANK2, LOXL4, PHLPP2, SLC39A10, DNAJB1, DNAJC3, GCLC, BLCAP, IL1RAPL1, TRIM2, PRRT2, NMT2, VMP1, GMFB, KIAA1549, STARD13, CALM1, DGKZ, DBP, EIF1AX, WDR48, TMEM170B, RBM23, LDLRAP1, ADGRA3, SKIDA1, HMGCR, ZIC3, CRIM1, DLG2, BCLAF3, TMEM178A, ARHGEF18, GPR85, HSPE1, G2E3, PAX5, KDSR, PTPRS, AGO3, SDCBP, ABL2, CRTAM, FZD7, TENT4B, RBMX, THUMPD3, PITPNM3, ATP6V0A1, DCLRE1A, PTPRA, MAFG, UBR5, DCP2, TPM4, EYA1, CYB5B, ARFIP1, GALNT4, DPH1, TGFBR3, PPP1R9A, IGFBP5, OTUD4, PDK3, EPB41L4B, LZTS2, CCN2, MAEA, AOX1, DOLPP1, AP1B1, FBXO30, TMEM259, NFATC2, ATG14, NETO1, NTNG1, EPS15, UBE2R2, UBE2Z, SACM1L, SLC6A1, NCOA3, TMEM167A, KDM2B, EEF1AKMT3, ATOX1, ZC3H14, GPD2, KIAA0040, TMEM200C, SH3GL2, NCAN, SNX13, CDIP1, TEX2, TMX1, SPEG, TRA2B, SYNPO2L, B3GALNT1, TLK2, TYRO3, NR4A3, RFC1, PRDM1, RAPH1, TM9SF3, RB1CC1, TMEM243, KLF4, SLC15A2, SYT1, FBN1, RABEPK, FBXL14, CHRM3, ZNRF3, KCNA5, NEBL, BTBD3, MINDY2, LPIN2, SMC2, HSPA13, CASC3, ZFP36L2, LASP1, GDF6, ANKRD29, MECP2, KALRN, CMPK1, HLTF, H3-3B, TAL1, AMOT, MRGBP, HIC2, SNX33, ANKRD10, PTBP3, HSPA4L, AMD1, CPED1, DAPK2, NUCKS1, BHLHE41, CACNA1B, GARNL3, SLC7A6, NUP50, GRK3, CAPZA1, MAP1A, ANKRD13A, MMD2, JOSD1, TNKS2, C2CD5, TRANK1, SIM2, SRRM4, SYNRG, ATG13, NBEA, TET3, PIK3C2A, UNC80, ENPEP, NDRG1, SOX6, EDEM1, PDE12, UHMK1, PDGFA, LRRC7, ELF1, GCFC2, RORA, NRP2, TMEM98, PPTC7, TMOD3, SLC7A2, ANXA4, BSCL2, JARID2, CDK5R1, RFFL, MR1, DCBLD1, PAOX, SRSF9, SLC25A30, DCUN1D4, HNRNPA3, NRCAM, MTX3, AGO1, ZNF740, HMGN1, PREX1, HS3ST3B1, DIP2A, MBLAC2, IPMK, HHIP, PRDM6, KCNA6, EIF3J, SETBP1, MEIS1, TTR, NCOA1, CELF4, ATP6V1A

Column: pone.0267291.s008.xlsx-Table_S3-CTC1
Caption: of transcripts co-targeted by of all these miRNAs from TargetScan, miRDB, and miRanda databases (**S4 Table**)  The putative targets of normomiRs containing the CCCG motif in their seed regions predicted using TargetScan, miRanda, and miRDB.(XLSX)  Click here for additional data file
Genes (46): ATM, MT-CO2, ANPEP, RB1, NDE1, GTF2H1, ALPK3, COL4A1, TRIB1, PPP1CB, APEX1, RAD51C, PSMA2, ORMDL1, MAPK6, ALDH16A1, NDUFA2, MAPKAP1, MTOR, RPL36A, MED12, ERP29, CAPNS1, N4BP2, MRPS33, ORC5, UBA2, RARS1, CDH2, ITM2B, FGFR3, JPH1, RPS15, RPL7L1, MOB1B, RCN2, BAIAP2, ZNF496, UTP4, VPS45, EIF5A, UBB, IGF1R, GDE1, RPL35A, CUL2
